Paper: PMC11072194
Gene lists read by software from the paper's tables and supplementary files (Rummagene). Names were converted to human gene symbols, whatever the organism studied; row order is not kept.

Column: HEM3-8-e77-s002.xlsx-GO-curated_gene_sets-Unnamed_1
Genes (32): ANXA1, BTG2, C3AR1, CCR5, CD300LF, CSF1R, CTSS, CYBB, DAB2, DUSP1, EGR2, FCGR1A, FFAR2, FGR, FPR1, GCNT2, ID2, IL1B, KLF4, LITAF, LPL, MERTK, MMP9, P2RY14, STX3, TF, TPD52, TRPV2, UPP1, VCAN, ZFP36, ZFP36L1

Column: HEM3-8-e77-s002.xlsx-GO-curated_gene_sets-Unnamed_8
Genes (27): ARG2, BTG2, C3AR1, C5AR1, CXCL2, DAB2, EGR2, EHD1, FFAR2, FGR, FPR1, IL1B, LITAF, LPL, LSP1, MERTK, MITF, MMP9, NDRG1, PLEK, PLSCR1, PSAP, SIRPA, TF, TLR2, UPP1, ZFP36L1

Column: HEM3-8-e77-s002.xlsx-GO-curated_gene_sets-Unnamed_15
Genes (21): ANXA1, ARG2, BTG2, C3AR1, C5AR1, CYBB, DAB2, DUSP1, EGR1, EGR2, FCGR1A, FFAR2, FGR, FOS, IL1B, KLF4, LPL, MCL1, UPP1, ZFP36, ZFP36L1

Column: HEM3-8-e77-s002.xlsx-GO-curated_gene_sets-Unnamed_22
Genes (52): ADORA3, AKAP13, AMFR, ANTXR1, ARHGAP18, BCL6, CD14, CD1A, CD9, CEBPE, CLU, CTSB, CXCL5, CYBB, DAB2, DOCK4, EMP1, ENC1, ENTPD1, FPR1, FYB1, GPNMB, HK3, IFNGR1, IL7R, ITGAM, JAZF1, JUN, KLF2, LGALS12, MAF, ME1, MMP14, MMP9, NCF2, NDRG2, NRP1, PLBD1, PNPLA1, PYROXD2, RHOH, RNASE1, S100A12, S100A8, S100A9, SGK1, SLAMF8, SLC7A7, SOBP, TDO2, TSPAN15, TSPAN2

Column: HEM3-8-e77-s002.xlsx-GO-curated_gene_sets-Unnamed_29
Genes (51): ADORA3, ANKRD29, CD14, CD9, CEACAM6, CEBPE, CLEC5A, CLU, CORO2A, CST7, CTSB, CUX1, CXCL1, DAB2, DEFA4, EMP1, ETS1, FPR1, FPR3, GLUL, GSDME, HK3, HRH4, HVCN1, ITGAM, JAZF1, JUN, KRT86, MARCO, ME1, MMP14, MMP9, NDRG2, OLIG1, PADI2, PNPLA1, PPP1R3B, PYROXD2, RHOH, S100A8, S100A9, S100P, SLAMF8, SLC41A2, SLC7A7, SLPI, SRPX, STAC, TSPAN15, TSPAN2, UHMK1

Column: HEM3-8-e77-s002.xlsx-GO-curated_gene_sets-Unnamed_36
Genes (67): ADAM9, ADORA3, ANKRD29, ARHGAP18, ATP6V0D2, BPI, C1QB, C5AR1, CAMK1D, CD14, CD9, CEBPE, CHI3L1, CLEC4A, CLU, CORO2A, CTSB, CUX1, CXCL1, CXCL3, CYBB, DAB2, DEFA4, EMP1, ETS1, FCAR, FPR1, GASK1B, GLIPR2, GSDME, HDIP1, HVCN1, IFNGR1, IL1R2, IL3RA, IL7R, ITGAM, JAZF1, JUN, KLF2, LGALS12, MARCO, ME1, MMP14, NDRG2, NIBAN1, OLIG1, PNPLA1, RPS6KA2, S100A9, S100B, S100P, SERPINB1, SGK1, SLAMF8, SLC16A7, SLC30A7, SLC41A2, SLC7A7, SNX21, SRPX, STAC, TM6SF1, TRAT1, TSPAN15, TSPAN2, UHMK1

Column: HEM3-8-e77-s002.xlsx-GO-curated_gene_sets-Unnamed_44
Genes (12): CCL2, CCR1, GAS7, HMOX1, IRAK2, PDGFA, PTPRC, RAB12, RHOB, SLC4A2, VASH1, ZFP36

Column: HEM3-8-e77-s002.xlsx-GO-curated_gene_sets-Unnamed_51
Genes (14): AQP1, CCL2, CORO2A, GAS7, HIP1R, HMOX1, IL6R, IRAK2, PDGFA, RAB12, SLC4A2, SPTAN1, TRIB2, VASH1

Column: HEM3-8-e77-s002.xlsx-GO-curated_gene_sets-Unnamed_58
Genes (13): AQP1, CCL2, CORO2A, GAS7, HMOX1, INHBA, NR4A2, RAB12, RHOB, SLC4A2, SPTAN1, VASH1, ZFP36

Column: HEM3-8-e77-s002.xlsx-GO-curated_gene_sets-Unnamed_66
Genes (34): A2M, ABHD12, CCL18, CD9, CEBPE, CTSB, CXCL5, DAB2, DOCK4, EMP1, FCHO2, FUCA1, GPNMB, ID3, IL7R, KLF2, LGALS12, LHFPL2, MAF, ME1, MMP9, NRP1, PYROXD2, RASSF4, RGL1, RIT1, RNASE1, RTN1, SGK1, SGTB, SLAMF8, SLC38A6, TLR7, TSPAN2

Column: HEM3-8-e77-s002.xlsx-GO-curated_gene_sets-Unnamed_73
Genes (51): A2M, ACE, ACP5, ADGRG3, ANXA3, APOE, C1QA, C5AR1, CCL18, CD24, CD9, CEACAM6, CEBPE, CLEC5A, CORO2A, CST7, CTSB, CXCL1, CXCL2, DAB2, DEFA4, EMP1, FPR3, FUCA1, GGTA1, GLUL, GSDME, HRH4, IL1R2, LGALSL, LGMN, LHFPL2, MAPK13, ME1, MMP9, OLIG1, PADI2, PPP2R2B, PYROXD2, RASSF4, RGL1, RGL4, S100P, SLAMF8, SLPI, SRPX, ST14, STAB1, TLR7, TREM2, TSPAN2

Column: HEM3-8-e77-s002.xlsx-GO-curated_gene_sets-Unnamed_80
Genes (30): A2M, ABHD12, ACE, ANXA3, APOE, C1QB, C5AR1, CCL18, CD9, CEBPE, CORO2A, CTSB, CXCL1, DAB2, DEFA4, EMP1, FRMD4A, IL7R, KLF2, LGALS12, LGALSL, LHFPL2, ME1, MREG, OLIG1, S100B, S100P, SGK1, SRPX, TSPAN2

Column: HEM3-8-e77-s002.xlsx-GO-curated_gene_sets-Unnamed_88
Genes (38): AGRN, ATP1B1, ATP2C1, BAIAP3, BIN1, CD3D, CD99, CKB, CTDSPL, GABRE, HLA-DRB4, HS2ST1, IFI44, IFIT1, ITGAV, JAK1, JUND, LHFPL2, MAF, MDK, MMP2, NOVA2, PGF, PPP1R16B, PTGIR, PTPN14, PTPRCAP, RASL10A, RHOB, SIPA1L1, SLC12A4, SRC, STAP1, TGFB1I1, TNFRSF21, TPD52, YES1, ZMYND8

Column: HEM3-8-e77-s002.xlsx-GO-curated_gene_sets-Unnamed_95
Genes (47): ABCC4, AGRN, APP, BAIAP3, BCR, BIN1, CCNG1, CKB, CLIP3, CSAD, CTDSPL, EGFL7, EGR3, GABRE, GGT5, GSDMB, HIP1R, HS2ST1, IFIT1, IFITM1, JUND, LAMB2, LHFPL2, LRP6, LUZP1, MUC4, MYH10, NHERF2, NR2F2, PGF, POLE, POU4F1, PPT2, PTGIR, PTP4A3, PTPN14, RASL10A, RUNX1T1, SLC12A4, SLC24A3, SPRY1, SRC, STXBP6, TBXA2R, TGFB1I1, WASF1, ZNF274

Column: HEM3-8-e77-s002.xlsx-GO-curated_gene_sets-Unnamed_102
Genes (45): ABCC4, ADNP2, AGRN, APP, AREG, ATP1B1, BAIAP3, BCR, CKB, CTDSPL, DCUN1D4, EGFL7, EGR3, ELMO1, GABRE, GSDMB, GTPBP3, HS2ST1, IFIT1, ITGAV, JUND, LAMB2, LHFPL2, LRP6, LUZP1, MUC4, NHERF2, NOVA2, NR2F2, PGF, PMAIP1, PTGIR, PTP4A3, PTPN14, RASL10A, RHOB, RUNX1T1, SLC12A4, SLC24A3, SRC, STXBP6, TEAD4, TGFB1I1, TNFRSF21, ZNF274

Column: HEM3-8-e77-s002.xlsx-GO-curated_gene_sets-Unnamed_110
Genes (64): ABHD3, ADM, ADORA2B, AMIGO2, APOBEC3B, ARHGAP18, ARHGEF6, ARID5B, B3GALT4, C4BPA, CABLES1, CACNA1A, CD14, CISH, CNNM2, COL6A1, CYP2F1, DAB2, DAPP1, DGKA, DLL1, DPYD, FAM13A, FAM3C, FBN2, FOXC1, FOXS1, GALNT12, GATA6, GPX7, GSTT2, HSD11B1, HTR2A, IL1RN, ISLR, KAZALD1, KCNJ15, KCNJ2, LARP6, LGALS3BP, LPXN, MAF, MAFB, MAP3K5, MMP14, MMP2, NAALAD2, NAPEPLD, NT5DC2, PARP14, PKP3, RAB3IL1, RASSF9, RGS16, RNF130, SFRP1, SH3TC1, STAT5A, STOX2, TGM1, THBD, TMEM140, VAX2, VEGFC

Column: HEM3-8-e77-s002.xlsx-GO-curated_gene_sets-Unnamed_117
Genes (71): ABHD3, ADM, AMIGO2, ANGPT1, ARHGAP26, ARID5B, B3GALT4, CABLES1, CACNA1A, CD14, CISH, CLMP, CNKSR3, CNNM2, COL2A1, COL6A1, COL6A2, CXCL2, CYP2S1, CYS1, DAB2, DGKA, DHRS3, DLL1, DLX2, DPEP1, DUSP2, EBF3, EGR3, ETV1, FBN2, FOXS1, G0S2, GALNT12, GSTT2, HOXB5, HOXC6, HOXC9, IGFBP6, ISLR, KAZALD1, LARP6, LPXN, MAFB, MAP3K5, MAPK13, MINAR1, MMP14, NT5DC2, PARP14, PKP3, PLEK, PNMA2, RAB3IL1, RGS16, RNF130, S1PR3, SASH1, SFRP1, SFRP2, SH3TC1, SMOC1, SMPDL3B, SNED1, STXBP6, TGM1, TOX, TWIST2, VAX2, VEGFC, ZCWPW1

Column: HEM3-8-e77-s002.xlsx-GO-curated_gene_sets-Unnamed_124
Genes (70): ADORA2B, ARHGAP18, ARHGAP26, ARID5B, ATP2B1, B3GALT4, CABLES1, CACNA1A, CD14, CISH, CLMP, CNKSR3, COL6A1, COL6A2, CXCL2, CYP2F1, CYP2S1, DAB2, DGKA, DLX2, DUSP2, EBF3, EGR3, EIF4E3, FBN2, FOXS1, GALNT12, HOXB6, HOXC6, HOXC9, IGFBP6, ISLR, KAZALD1, KCNJ2, LARP6, LPXN, MAFB, MAP3K5, MMP14, NAPEPLD, NFATC4, NR4A2, NT5DC2, OSR2, PKP3, PLEK, PPM1L, RAB3IL1, RABGAP1L, RNF130, RNF144A, S1PR1, S1PR3, SASH1, SFRP1, SH3TC1, SHC4, SLC16A7, SMOC2, SMPDL3B, SPON2, STOX2, STXBP6, TGM1, THBD, THBS2, TOX, TWIST2, VEGFC, ZCWPW1

Column: HEM3-8-e77-s002.xlsx-GO-curated_gene_sets-Unnamed_132
Genes (30): C3orf38, CABLES1, CES1, CXADR, EFNA5, EPPK1, ERLEC1, FBXO2, HLA-DMA, ITGB5, KCNMB1, KLF2, LOXL4, LRRN4CL, MLIP, NPTXR, NTN4, PDE4B, PGBD5, PHLDA2, PPM1L, RACGAP1, SCARB2, SEMA3D, SH3BGR, SLAMF9, SOD3, TGFB2, TSPAN13, ZNF600

Column: HEM3-8-e77-s002.xlsx-GO-curated_gene_sets-Unnamed_139
Genes (19): AFF3, APLP1, ASRGL1, CABLES1, CEP72, CXADR, EPPK1, FBXO2, HLA-DMA, ITGB5, KCNMB1, LRATD2, NPTXR, PCOLCE2, PDE4B, PGBD5, PHLDA2, TSPAN13, VGF

Column: HEM3-8-e77-s002.xlsx-GO-curated_gene_sets-Unnamed_146
Genes (21): AFF3, ASRGL1, CABLES1, CEP72, CXADR, EFNA5, FBXO2, HLA-DMA, HOXD13, ITGB5, KLF2, LRATD2, NPTXR, PCOLCE2, PDE4B, PHLDA2, PLEKHA7, PPM1L, SEMA3D, TGFB2, VGF

Column: HEM3-8-e77-s002.xlsx-GO-curated_gene_sets-Unnamed_154
Genes (11): AMPD3, CD53, ERO1A, GADD45A, LHFPL2, LPL, MIGA1, RRAGD, SIGLEC10, STEAP1, VEGFC

Column: HEM3-8-e77-s002.xlsx-GO-curated_gene_sets-Unnamed_161
Genes (9): AMPD3, ATF5, CLEC5A, GLCE, LHFPL2, LPL, SIGLEC10, TWIST2, VEGFC

Column: HEM3-8-e77-s002.xlsx-GO-curated_gene_sets-Unnamed_168
Genes (9): ALDH1L2, ATF5, GADD45A, LHFPL2, LPL, SIGLEC10, STEAP1, TWIST2, VEGFC

Column: HEM3-8-e77-s002.xlsx-GO-curated_gene_sets-Unnamed_176
Genes (47): ANPEP, ANTXR2, ARHGEF3, C3, CAMP, CCR1, CD33, CD52, CEACAM21, CPNE3, CTSS, CYBB, DAB2, DSTN, FCGR1A, FGR, FPR1, FPR2, GLIPR2, GNS, GRINA, HEXB, ID2, IL1B, IL1RN, IL4I1, ITGAM, ITGAX, JUNB, MAPK3, NFAM1, NQO1, PLAUR, QSOX1, RNASE4, S100A11, SAMD9L, SGMS2, SIGLEC7, SLC15A3, SLC31A2, SLC6A6, SLFN12, SP100, TNF, TNFRSF1A, UPP1

Column: HEM3-8-e77-s002.xlsx-GO-curated_gene_sets-Unnamed_183
Genes (47): ANPEP, ARHGEF3, ATP6V1E1, BBLN, BCL2A1, C3, C5AR1, CAMP, CAPN3, CD52, CEACAM21, CLEC5A, CPD, DAB2, DGAT2, FGR, FPR1, FPR2, G6PD, GLRX, GRINA, HLX, IL1B, IL4I1, ITGAM, ITGAX, JUNB, MAPK3, MXD1, MYO1B, NFAM1, NPC1, NQO1, PLAUR, PLK3, RNASE4, SAT1, SERPINC1, SIGLEC7, SLC31A2, SLC6A6, SPACA7, TNF, TNFRSF1A, TRPM2, UPP1, VSIR

Column: HEM3-8-e77-s002.xlsx-GO-curated_gene_sets-Unnamed_190
Genes (58): ANPEP, ANTXR2, AOAH, ARHGEF3, ATP6V1E1, BCL2A1, C3, C5AR1, CAMP, CAPG, CAPN3, CD52, CD68, CEACAM21, CLEC4A, CPD, CYBB, DAB2, DGAT2, EGR1, FCGR1A, FGR, FHAD1, FPR1, G6PD, GLIPR2, GRINA, HCK, HLX, IL1B, IL1R2, IL4I1, ITGAM, ITGAX, JUNB, LASP1, LST1, MAPK3, MCL1, MXD1, NFAM1, NPC1, PLAUR, PLK3, RNASE4, SAT1, SGMS2, SIGLEC7, SIRPA, SLC31A2, SLC6A6, SLFN12, SLFN12L, TEX101, TNF, TNFRSF1A, UPP1, VSIR

Column: HEM3-8-e77-s002.xlsx-GO-curated_gene_sets-Unnamed_198
Genes (19): CCL2, CCL3, CD40, CD58, ENTPD1, ICAM1, IFIT2, IL12B, IL1B, IL1RN, IL7R, MAN1A1, PLA2G4A, PLAT, PLAUR, RTN1, STAT1, TNF, TNFSF9

Column: HEM3-8-e77-s002.xlsx-GO-curated_gene_sets-Unnamed_205
Genes (23): ATF5, CCL1, CCL15, CCL2, CD40, CD58, CREM, CXCL1, CXCL2, FKBP5, HCAR3, ICAM1, IFIT2, IL1B, MAN1A1, PLAT, PLAUR, PLEK, SCARF1, SLC7A11, STAT1, TNF, TNFSF9

Column: HEM3-8-e77-s002.xlsx-GO-curated_gene_sets-Unnamed_212
Genes (28): ATF5, CCL2, CCL3, CD40, CD48, CD58, CREM, CXCL1, CXCL2, FKBP5, HCAR3, IFIT2, IL1B, IL7R, INHBA, MAN1A1, NFE2L3, P2RX4, PLA2G4A, PLAUR, PLEK, PTGER4, SLC3A2, SLC7A11, SLC7A5, TNF, TNFSF9, TXNRD1

Column: HEM3-8-e77-s002.xlsx-GO-biological_processes-Unnamed_1
Genes (37): ADAM8, ANXA1, CASP8, CCR1, CD83, CSF1R, CTNNBIP1, FLT3LG, FOXP3, GPR68, ID2, IL12B, IL12RB1, IL15, IL17A, IL1B, IL7R, ITPKB, JUN, KLF10, LILRB2, MMP14, NLRP3, PRDM1, RAG1, RARA, RIPK1, SART1, SASH3, TESC, TGFB1, TGFBR2, TMEM64, TNF, TNFSF9, TRIB1, ZBTB46

Column: HEM3-8-e77-s002.xlsx-GO-biological_processes-Unnamed_8
Genes (26): AGER, CCL19, CD83, CD86, EGR3, FLT3LG, GAS6, GPR68, IL12RB1, IL15, IL1B, JUN, LILRB2, MMP14, PPARGC1B, PRDM1, PRKCA, PRKCZ, RIPK1, SASH3, SHH, TGFB1, TNF, TNFSF9, TRAF6, ZBTB46

Column: HEM3-8-e77-s002.xlsx-GO-biological_processes-Unnamed_15
Genes (24): ANXA1, CD83, CD86, EGR3, FLT3LG, FOS, GAS6, GPR68, HLX, IL15, IL1B, IL23A, IL7R, JUN, LILRB2, PRDM1, RIPK1, SASH3, SOCS5, TGFB1, TNF, TNFSF9, TRIB1, ZBTB46

Column: HEM3-8-e77-s002.xlsx-GO-biological_processes-Unnamed_22
Genes (27): ADAM10, AIF1, BATF, CCL3, CD244, CD93, CLU, CX3CR1, FCER1G, HAVCR2, JMJD6, JUN, LTBR, PIK3CG, PSEN1, RHOH, S100A12, S100A13, STXBP2, TGFB1, TGFBR2, TLR1, TLR3, TLR4, TLR7, TNFSF9, UBD

Column: HEM3-8-e77-s002.xlsx-GO-biological_processes-Unnamed_29
Genes (29): ADAM10, ANXA3, BATF2, CD86, CD93, CLU, DHRS2, DOCK2, GATA2, HAVCR2, JUN, KIT, LCP2, LTBR, NDRG1, PI4K2A, PRG3, PRKCD, RHOH, S100A12, S100A13, SNAP23, STXBP2, TGFB1, TGFBR2, TLR4, TLR7, TNFSF9, TRAF6

Column: HEM3-8-e77-s002.xlsx-GO-biological_processes-Unnamed_36
Genes (16): ANXA3, BATF2, CCL3, CD86, CD93, CLU, CX3CR1, GATA2, HAVCR2, JUN, LTBR, MT1G, PI4K2A, TGFB1, TLR4, TNFSF9

Column: HEM3-8-e77-s002.xlsx-GO-biological_processes-Unnamed_43
Genes (63): APAF1, BAG3, BAK1, BCL3, BMF, BRCA2, CASP8, CD14, CD40, CDKN1A, CIDEB, CLU, CYP1B1, DYRK2, E2F1, EP300, ERO1A, FAS, FNIP2, FOXO3, HIP1, HIPK2, HMOX1, IFI16, IFI27, IFI6, IKBKE, IL1B, ITGAV, JUN, LGALS12, LY96, MAP3K5, MKNK2, MLLT11, NBN, NGFR, PDCD10, PDK2, PHLDA3, PPARD, PPP1R15A, PPP2R5C, RIPK1, SART1, SFN, SGPL1, SORT1, TGFB1, TLR3, TLR4, TMEM109, TNF, TNFRSF10B, TNFRSF10C, TNFRSF10D, TNFRSF11A, TNFRSF12A, TNFRSF18, TNFRSF1A, TNFRSF1B, TNFRSF21, TNFRSF6B

Column: HEM3-8-e77-s002.xlsx-GO-biological_processes-Unnamed_50
Genes (81): ABL1, ACVR1B, ADORA1, APAF1, BAK1, BAX, BBC3, BCL2A1, BCL2L1, BCL3, BMF, BOK, CD14, CD40, CDKN1A, CEBPB, CHAC1, CIDEB, CLU, DAB2IP, DAP, DDIT3, DDIT4, DEDD2, EPHA2, ERCC6, FAS, FGFR3, FNIP2, FOXO3, G0S2, HIP1, HIPK2, HMOX1, IFI27, IFI6, IKBKE, IL1B, IL6R, ITGAV, JUN, KRT18, LY96, MAP3K5, MLLT11, MOAP1, NFATC4, NGFR, NOL3, NUPR1, P2RX7, PAWR, PDK2, PDPK1, PHLDA3, PPP1R15A, PRKCA, RELT, RIPK1, RNF41, SENP1, SHH, SPN, SSTR3, TGFB1, TLR4, TNF, TNFRSF10A, TNFRSF10B, TNFRSF10C, TNFRSF10D, TNFRSF12A, TNFRSF18, TNFRSF1A, TNFRSF1B, TNFRSF25, TNFRSF8, TNFSF10, TOPORS, TP53BP2, TRAF2

Column: HEM3-8-e77-s002.xlsx-GO-biological_processes-Unnamed_57
Genes (58): ADORA1, AEN, BBC3, BCL3, BMF, BOK, CD14, CD40, CDKN1A, CEBPB, CHAC1, CIDEB, CLU, CYP1B1, DAB2IP, DAP, DDIT3, DEDD2, FAS, FGFR3, FOXO3, HIP1, HMOX1, HRAS, IFI27, IFI6, IKBKE, IL1B, INHBA, ITGAV, JUN, LGALS12, LY96, MAP3K5, MCL1, MLLT11, MOAP1, NUPR1, P2RX7, PDK2, PDPK1, PGAP2, PHLDA3, PMAIP1, PPP1R15A, RIPK1, RNF41, SGPP1, TGFB1, TLR4, TNF, TNFRSF10A, TNFRSF10B, TNFRSF10C, TNFRSF12A, TNFRSF21, TNFRSF8, TP53BP2

Column: HEM3-8-e77-s002.xlsx-GO-biological_processes-Unnamed_64
Genes (12): CASP1, CD14, CYLD, FAS, LY96, MAP3K5, MLKL, RIPK1, SIRT2, TLR3, TLR4, TNF

Column: HEM3-8-e77-s002.xlsx-GO-biological_processes-Unnamed_71
Genes (13): BAX, CD14, FAS, LY96, MAP3K5, MLKL, PGAM5, RIPK1, SIRT2, TLR4, TNF, TRAF2, TRPM7

Column: HEM3-8-e77-s002.xlsx-GO-biological_processes-Unnamed_78
Genes (9): CD14, FAS, LY96, MAP3K5, MLKL, PGAM5, RIPK1, TLR4, TNF

Column: HEM3-8-e77-s001.docx-1-Name
Genes (12): ASB2, CD14, CD38, CTSG, EMP1, HOXA9, IRF8, KCNA3, MTSS1, NKD2, TBP, TLR4

Column: HEM3-8-e77-s001.docx-3-Gene_Name
Genes (17): ASB2, BCL11A, CD14, CD38, CTSG, EMP1, IRF8, KCNA3, MAFB, MMP9, MTSS1, NCF1, PHLDA3, SLC7A7, TLR4, TREM1, ZFP36L1
